Paper: PMC11123674
Gene lists read by software from the paper's tables and supplementary files (Rummagene). Names were converted to human gene symbols, whatever the organism studied; row order is not kept.

Column: pharmaceuticals-17-00565.nxml-Table_4-Evidence
Genes (8): NAT2 NEDD4L SLCO1B1 SLC22A1 G6PD CYP2C19 CYP3A4 YEATS4

Column: pharmaceuticals-17-00565.nxml-Table_4-Gene
Genes (11): CYP2D6 CYP3A4 G6PD ADD1 SLCO1B1 UGT1A9 PRKCA ABCB1 CYP2C19 ABCG2 CYP2C9
